Paper: PMC1190154
Gene lists read by software from the paper's tables and supplementary files (Rummagene). Names were converted to human gene symbols, whatever the organism studied; row order is not kept.

Column: 1471-2105-6-168-S7.xls-Gene_Category-Unnamed_1
Caption: hyperlinks to NCBI Entrez [32] in the Gene Category Report (Supplementary Materials [3]; [see **Additional file 7**)  Additional File 7Gene Category Report  Click here for file
Genes (37): CXCL9 PDE4D MMP9 GNLY OAS1 ADGRG1 LILRA3 SYNE2 ACSL1 XCL2 CCL2 TYMS CTSL ZHX2 CCL7 MAFB RGS2 AMY2A GZMK CD163 CLEC2B TGFBR3 ADGRE2 HLA-DQA1 TGFBR2 SF1 PLA2G7 KLRC3 MYOF HLA-DRA OSBPL7 SIRPA LY9 DEFB1 TGM2 PTPN4 TSC22D3
